Paper: PMC8929532
Source: Rummagene, which extracts columns of genes from supplementary tables. Genes are given as human symbols even where the study used another organism, and not in the table's order.

Column: v1.xml-Table_3-Symbol
Genes (7): FOXK1 ACAT2 MISO1 STK35 GSTM3 SETDB1 POGZ
